Paper: PMC12310546 (part 1 of 2)
Gene lists read by software from the paper's tables and supplementary files (Rummagene). Names were converted to human gene symbols, whatever the organism studied; row order is not kept.

Column: 41375_2025_2671_MOESM1_ESM.pdf-1-Transcription_Factor
Genes (5): ARID3A, IKZF1, IRF3, MBD3, NFKB1

Column: 41375_2025_2671_MOESM2_ESM.xlsx-Table_S1-Unnamed_5
Genes (271): ABCG5, ACCSL, ADGRL4, ANGPT1, ANGPT2, ANGPTL3, ANKRD18B, ANKRD20A1, ANKRD26, ANKRD30A, ANKRD36, ANKRD36C, ANKRD62, ANKS4B, ANO9, ARMCX4, ASPH, ASPM, ATP9B, ATXN3, BMP8A, BNIP2, BRAF, BRICD5, CAST, CCAR1, CCDC179, CCDC30, CCDC34, CCT6A, CENPE, CEP83, CEP95, CERKL, CFC1, CHMP1A, CLEC18A, CLEC18C, CNGB3, CNOT2, CNTN4, CNTNAP3B, CR1, CROCC2, CRYM, DDX18, DEAF1, DEFB126, DENND5B, DGKE, DHX40, DMBT1, DNAH12, DOCK7, DSCC1, DSPP, DTX2, DUSP22, DUSP8, DYNC2LI1, EEPD1, EIF2B4, ELOA2, ENPP3, EPPK1, ERFE, ERICH1, ERO1B, ESF1, ESX1, ESYT2, FAM186A, FAM20C, FAM86B1, FAM90A26, FANCM, FCGBP, FOXD4L4, FPGT, FRG2C, FSIP2, GBE1, GJE1, GOLGA6L1, GOLGA6L10, GOLGA6L2, GOLGA6L4, GOLGA8J, GOLGA8M, GOLGA8N, GOLGA8R, GOLGA8S, GOLGA8T, GRTP1, GSPT1, H1-10, HDAC7, HEATR3, HELQ, HPSE, HRAS, HRNR, HSFX1, IGFN1, IQCM, IRS2, ITLN1, JAKMIP3, KANK1, KATNAL2, KCMF1, KDM5D, KIF20B, KRTAP2-2, KRTAP2-3, LGALS7, LHCGR, LIAT1, LILRA6, LRRC37A, LRRC69, LRRIQ3, MACC1, MAN1B1, MANF, MCPH1, MGAT4B, MIA3, MIER2, MLST8, MROH2B, MTERF3, MUC1, MUC12, MUC19, MUC2, MUC3A, MUC4, MUC5AC, MUC6, NACAD, NAF1, NBPF1, NBPF10, NBPF14, NBPF19, NBPF8, NEU4, NFIB, NMBR, NOL9, NOTCH2NLB, NOTCH2NLC, NPIPB13, NPIPB3, NPIPB6, NR1I3, NRDC, NTNG2, NUTM2E, OPN1LW, OR11H2, OR2A4, OR2T11, OR2T2, OR2T35, OR2T7, OR4K15, OR4K3, OR4N4, OR6B3, OR8B4, PAAF1, PDE4DIP, PDZRN3, PERM1, PHF2, PHLPP1, PLCZ1, PLEKHH2, PLEKHN1, PLIN4, PMS1, POM121C, POTED, POTEG, PPP6R2, PRB3, PRB4, PRPF40A, PRRC2C, PSG9, PSIP1, PTPRA, PUM3, PXDNL, RALGAPA1, RAPGEF5, RASA4B, RBM15B, RBMX, RESF1, RFPL4AL1, SDK1, SHC2, SIRAL2, SIRPB1, SLC18B1, SLC22A24, SLC30A9, SLC38A6, SLC48A1, SLC9B1, SNTB1, SNX17, SORL1, SPATA31C2, SPDYE16, SPRR3, ST3GAL3, SUCLG2, SULT1A1, SUN1, SUSD3, TAF2, TAPT1, TBC1D32, TEC, TENT4A, TESMIN, TMA16, TMEM80, TNRC18, TOMM40L, TPO, TPTE, TRIM46, TRIM49D1, TRIM64, TRIM74, TSNARE1, TTK, TTN, UBA1, UBALD1, UGGT2, USP17L2, USP17L22, USP17L23, USP17L28, USP17L29, USP17L7, VCX3A, VCX3B, VPS8, WDR87, YTHDC1, ZCCHC2, ZDHHC11, ZGRF1, ZMYM4, ZNF208, ZNF493, ZNF572, ZNF717, ZNF724, ZNF778, ZNG1A, ZNG1C, ZNG1E, ZSWIM2

Column: 41375_2025_2671_MOESM2_ESM.xlsx-Table_S1-Unnamed_6
Genes (268): ABCG5, ACCSL, ADGRL4, ANGPT1, ANGPT2, ANGPTL3, ANKRD18B, ANKRD20A1, ANKRD26, ANKRD30A, ANKRD36, ANKRD36C, ANKRD62, ANKS4B, ANO9, ARMCX4, ASPH, ASPM, ATP9B, ATXN3, BMP8A, BNIP2, BRAF, BRICD5, CCAR1, CCDC179, CCDC30, CCDC34, CCT6A, CENPE, CEP83, CEP95, CERKL, CFC1, CHMP1A, CLEC18A, CLEC18C, CNGB3, CNOT2, CNTN4, CNTNAP3B, CR1, CROCC2, CRYM, DDX18, DEAF1, DEFB126, DENND5B, DGKE, DHX40, DMBT1, DNAH12, DOCK7, DSCC1, DSPP, DTX2, DUSP22, DUSP8, DYNC2LI1, EEPD1, EIF2B4, ELOA2, ENPP3, EPPK1, ERFE, ERICH1, ERO1B, ESF1, ESX1, ESYT2, FAM186A, FAM20C, FAM86B1, FAM90A26, FANCM, FCGBP, FOXD4L4, FPGT, FRG2C, FSIP2, GBE1, GJE1, GOLGA6L1, GOLGA6L10, GOLGA6L2, GOLGA6L4, GOLGA8J, GOLGA8M, GOLGA8N, GOLGA8R, GOLGA8S, GOLGA8T, GRTP1, GSPT1, H1-10, HDAC7, HEATR3, HELQ, HPSE, HRAS, HRNR, HSFX1, IGFN1, IQCM, IRS2, ITLN1, JAKMIP3, KANK1, KATNAL2, KCMF1, KDM5D, KIF20B, KRTAP2-2, KRTAP2-3, LGALS7, LHCGR, LIAT1, LILRA6, LRRC37A, LRRC69, LRRIQ3, MACC1, MAN1B1, MANF, MCPH1, MGAT4B, MIA3, MIER2, MLST8, MROH2B, MTERF3, MUC1, MUC12, MUC19, MUC2, MUC3A, MUC4, MUC5AC, MUC6, NACAD, NAF1, NBPF1, NBPF10, NBPF14, NBPF19, NBPF8, NEU4, NFIB, NMBR, NOL9, NOTCH2NLB, NOTCH2NLC, NPIPB13, NPIPB6, NR1I3, NRDC, NTNG2, NUTM2E, OPN1LW, OR11H2, OR2A4, OR2T11, OR2T2, OR2T35, OR2T7, OR4K15, OR4K3, OR4N4, OR6B3, OR8B4, PAAF1, PDE4DIP, PDZRN3, PERM1, PHF2, PHLPP1, PLCZ1, PLEKHH2, PLEKHN1, PLIN4, PMS1, POM121C, POTED, POTEG, PPP6R2, PRB3, PRB4, PRPF40A, PRRC2C, PSG9, PSIP1, PTPRA, PUM3, PXDNL, RALGAPA1, RAPGEF5, RASA4B, RBM15B, RBMX, RESF1, RFPL4AL1, SDK1, SHC2, SIRAL2, SIRPB1, SLC18B1, SLC22A24, SLC30A9, SLC38A6, SLC48A1, SLC9B1, SNTB1, SNX17, SORL1, SPATA31C2, SPDYE16, SPRR3, ST3GAL3, SUCLG2, SULT1A1, SUN1, SUSD3, TAF2, TAPT1, TBC1D32, TEC, TENT4A, TESMIN, TMA16, TMEM80, TNRC18, TOMM40L, TPO, TPTE, TRIM46, TRIM49D1, TRIM64, TRIM74, TSNARE1, TTK, TTN, UBA1, UBALD1, UGGT2, USP17L2, USP17L22, USP17L28, USP17L29, USP17L7, VCX3A, VCX3B, VPS8, WDR87, YTHDC1, ZCCHC2, ZDHHC11, ZGRF1, ZMYM4, ZNF208, ZNF493, ZNF572, ZNF717, ZNF724, ZNF778, ZNG1A, ZNG1C, ZNG1E, ZSWIM2

Column: 41375_2025_2671_MOESM2_ESM.xlsx-Table_S2-Unnamed_3
Genes (2294): AAAS, AARS1, AARS2, AASDHPPT, ABCD3, ABCE1, ABCF1, ABCF2, ABHD11, ABHD12, ABHD14B, ABHD16A, ABR, ABRACL, ABRAXAS2, ACAA1, ACAA2, ACAD9, ACADM, ACADS, ACADVL, ACAP2, ACAT1, ACAT2, ACBD3, ACIN1, ACLY, ACO1, ACO2, ACOT1, ACOT13, ACOT7, ACOT9, ACOX1, ACP1, ACSL1, ACSL3, ACSL4, ACTBL2, ACTC1, ACTG1, ACTL6A, ACTN1, ACTN4, ACTR1A, ACTR2, ACTR3, ACY1, ADAR, ADGRE5, ADH5, ADK, ADNP, ADPGK, ADRM1, ADSL, ADSS2, AFG3L2, AGA, AGL, AGPAT1, AGPS, AHCTF1, AHCY, AHCYL1, AHNAK, AHSA1, AIF1, AIFM1, AIMP1, AIMP2, AIP, AK1, AK2, AK3, AK4, AKAP1, AKAP8, AKAP8L, AKR1A1, AKR1B1, AKR7A2, ALAD, ALDH16A1, ALDH18A1, ALDH1B1, ALDH1L2, ALDH2, ALDH3A2, ALDH6A1, ALDH9A1, ALDOA, ALDOC, ALOX5AP, ALYREF, ANKFY1, ANKS1A, ANO6, ANP32A, ANP32B, ANP32E, ANPEP, ANXA1, ANXA11, ANXA2, ANXA4, ANXA5, ANXA6, ANXA7, AP1B1, AP1G1, AP1M1, AP1S2, AP2A1, AP2A2, AP2B1, AP2M1, AP3B1, AP3D1, AP3M1, APEH, APEX1, API5, APMAP, APOBR, APPL1, APRT, ARAP1, ARCN1, ARF1, ARF4, ARF5, ARF6, ARFGAP2, ARFGEF1, ARFIP1, ARFIP2, ARGLU1, ARHGAP1, ARHGAP15, ARHGAP17, ARHGAP4, ARHGAP45, ARHGDIA, ARHGDIB, ARHGEF1, ARHGEF11, ARHGEF2, ARHGEF6, ARID1A, ARID3A, ARL1, ARL2, ARL6IP1, ARL6IP5, ARL8B, ARMC1, ARMC10, ARPC1A, ARPC1B, ARPC2, ARPC3, ARPC4, ARPC5, ARPC5L, ARRB1, ARSB, ASAH1, ASF1B, ASH2L, ASNS, ASPSCR1, ASS1, ATAD2, ATAD3A, ATG3, ATG7, ATIC, ATL3, ATP13A1, ATP1A1, ATP1B3, ATP2A2, ATP2A3, ATP2B4, ATP5F1A, ATP5F1B, ATP5F1C, ATP5F1D, ATP5ME, ATP5MF, ATP5MG, ATP5PB, ATP5PD, ATP5PF, ATP5PO, ATP6AP1, ATP6V0D1, ATP6V1A, ATP6V1B2, ATP6V1C1, ATP6V1D, ATP6V1E1, ATP6V1E2, ATP6V1F, ATP6V1G1, ATP6V1H, ATXN10, ATXN2L, AZU1, B2M, BAG2, BAG6, BASP1, BAX, BAZ1A, BCAP31, BCAS2, BCAT1, BCCIP, BCL2L13, BCLAF1, BDH1, BID, BIN2, BLM, BLMH, BLVRA, BLVRB, BOP1, BPNT1, BPNT2, BRAT1, BRD2, BRD4, BRIX1, BROX, BSG, BST1, BTF3, BTF3L4, BTK, BUB3, BUD31, BYSL, BZW1, BZW2, C1QBP, C1orf35, C1orf50, C2CD5, C8orf82, CA2, CAB39, CACYBP, CAD, CALM3, CALR, CALU, CAMK2D, CAMK2G, CAND1, CANX, CAP1, CAPG, CAPN1, CAPN2, CAPNS1, CAPRIN1, CAPZA1, CAPZA2, CAPZB, CARD9, CARHSP1, CARS1, CASP1, CAST, CAT, CBFB, CBL, CBR4, CBS, CBX1, CBX3, CBX5, CCAR1, CCAR2, CCDC47, CCS, CCT2, CCT3, CCT4, CCT5, CCT6A, CCT7, CCT8, CD33, CD44, CD63, CD70, CD82, CDC20, CDC37, CDC42, CDC50A, CDC5L, CDC73, CDIPT, CDK1, CDK11B, CDK12, CDK2, CDK5, CDK5RAP3, CDK6, CDKN2AIP, CDKN2C, CDS2, CDV3, CELF2, CENPV, CEP170, CEP43, CES1, CFL1, CGGBP1, CHCHD3, CHD1L, CHD4, CHD5, CHERP, CHI3L1, CHID1, CHMP4A, CHMP4B, CHMP5, CHORDC1, CHP1, CHRAC1, CHTOP, CIAPIN1, CIRBP, CISD2, CIT, CKAP4, CKAP5, CKS1B, CLASP2, CLEC11A, CLIC1, CLIC4, CLINT1, CLPP, CLTA, CLTB, CLTC, CMAS, CMPK1, CNBP, CNDP2, CNN2, CNOT1, CNP, CNPY2, CNPY3, COA7, COASY, COIL, COL9A2, COLGALT1, COMT, COPA, COPB1, COPB2, COPE, COPG1, COPG2, COPS2, COPS3, COPS4, COPS5, COPS6, COPS8, COPZ1, COQ5, CORO1A, CORO1B, CORO1C, CORO7, COTL1, COX20, COX4I1, COX5A, COX5B, COX6B1, COX6C, COX7A2, COX7C, COXFA4, CPM, CPNE1, CPNE3, CPPED1, CPSF1, CPSF2, CPSF3, CPSF6, CPSF7, CPT1A, CPT2, CRAT, CREG1, CRK, CRKL, CRTAP, CRYZ, CS, CSDE1, CSE1L, CSK, CSNK1A1, CSNK2A1, CSNK2A2, CSNK2B, CSRP1, CSTA, CSTB, CSTF1, CSTF2, CSTF2T, CSTF3, CTBP1, CTDP1, CTNNA1, CTNNBL1, CTPS1, CTSB, CTSC, CTSD, CTSG, CTSS, CTSZ, CUL1, CUL2, CUL4A, CUL4B, CUTA, CWC22, CWC27, CYB5B, CYB5R1, CYB5R3, CYC1, CYCS, CYFIP1, CYP51A1, CYRIB, CZIB, DACH1, DAD1, DAP3, DARS1, DARS2, DAZAP1, DBI, DBNL, DBR1, DBT, DCAF7, DCK, DCPS, DCTN1, DCTN2, DCTPP1, DCUN1D1, DCXR, DDAH1, DDAH2, DDB1, DDOST, DDT, DDX1, DDX17, DDX18, DDX19B, DDX21, DDX27, DDX39A, DDX39B, DDX3X, DDX3Y, DDX42, DDX46, DDX5, DDX6, DECR1, DEF6, DEK, DENND4A, DENR, DERL1, DHFR, DHRS7B, DHRS9, DHX15, DHX9, DIABLO, DIAPH1, DIAPH2, DIDO1, DKC1, DLAT, DLD, DLST, DNAJA1, DNAJA2, DNAJA3, DNAJB1, DNAJB11, DNAJC13, DNAJC21, DNAJC3, DNAJC5, DNAJC7, DNAJC8, DNAJC9, DNM1L, DNM2, DNMT1, DNPEP, DNPH1, DOCK11, DOCK2, DOCK8, DOK2, DOK3, DPM1, DPP3, DPP7, DPY30, DPYSL2, DR1, DRAP1, DRG1, DRG2, DSC2, DSTN, DTYMK, DUSP3, DUT, DVL2, DYNC1H1, DYNC1I2, DYNC1LI1, DYNC1LI2, DYNLL1, DYNLT1, EBNA1BP2, EBP, ECH1, ECHDC1, ECHS1, ECI1, ECPAS, EDC4, EDF1, EEA1, EEF1A1, EEF1A2, EEF1B2, EEF1D, EEF1E1, EEF1G, EEF2, EFHD2, EFTUD2, EHBP1L1, EHD1, EHD4, EIF1, EIF1AY, EIF2A, EIF2AK2, EIF2B1, EIF2B2, EIF2B3, EIF2B4, EIF2B5, EIF2S1, EIF2S2, EIF2S3, EIF3A, EIF3B, EIF3CL, EIF3D, EIF3E, EIF3F, EIF3G, EIF3H, EIF3I, EIF3J, EIF3K, EIF3L, EIF3M, EIF4A1, EIF4A2, EIF4A3, EIF4B, EIF4E, EIF4E2, EIF4EBP1, EIF4G1, EIF4G2, EIF4H, EIF5, EIF5A, EIF5B, EIF6, ELANE, ELAVL1, ELMO1, ELMO2, ELOB, ELOC, ELOVL5, EMC1, EML2, ENAH, ENO1, ENO2, ENOPH1, ENSA, EPB41L2, EPHX1, EPRS1, EPS15, ERAP1, ERH, ERLIN1, ERLIN2, ERMP1, ERO1A, ERP29, ERP44, ESD, ESYT1, ESYT2, ETF1, ETFA, ETFB, ETHE1, EVL, EWSR1, EXOSC3, EXOSC5, EXOSC6, EXOSC7, EXOSC8, EZR, F13A1, FABP5, FAF1, FAF2, FAH, FAHD2B, FAM107B, FAM114A2, FAM120A, FANCI, FAR2, FARSA, FARSB, FASN, FASTKD4, FBL, FBP1, FCER1G, FDFT1, FDPS, FEN1, FERMT3, FES, FH, FHOD1, FIP1L1, FKBP1A, FKBP2, FKBP3, FKBP4, FKBP5, FKBP8, FLI1, FLII, FLNB, FLOT2, FMNL1, FMR1, FN3KRP, FNTA, FOXK1, FRYL, FSCN1, FTSJ3, FUBP1, FUBP3, FUS, G3BP1, G3BP2, G6PD, GAA, GALK1, GAMT, GANAB, GAPDH, GAPVD1, GAR1, GARS1, GART, GATAD2A, GATAD2B, GATM, GBE1, GCN1, GCSH, GDI1, GDI2, GET3, GET4, GFM1, GFPT1, GFUS, GGA2, GGCT, GGH, GHITM, GID8, GK, GLA, GLB1, GLG1, GLO1, GLOD4, GLRX3, GLRX5, GLUD1, GM2A, GMFB, GMFG, GMIP, GMPS, GNAI2, GNAI3, GNAQ, GNAS, GNB1, GNB2, GNG5, GNL1, GNPDA1, GNS, GOLGA2, GOLIM4, GOLPH3, GORASP2, GOT1, GOT2, GPAA1, GPATCH8, GPD2, GPI, GPKOW, GPS1, GPSM3, GPX1, GPX4, GRB2, GRHPR, GRK2, GRN, GRSF1, GRWD1, GSDMD, GSN, GSPT1, GSR, GSS, GSTK1, GSTM1, GSTM3, GSTO1, GSTP1, GTF2E1, GTF2I, GTPBP4, GTSF1, GUK1, GUSB, GYG1, GYS1, H1-0, H1-10, H1-3, H1-5, H2AC21, H2AX, H2AZ1, H2BC12L, H2BC26, H3-7, HACD3, HACL2, HADH, HADHA, HADHB, HARS1, HAT1, HBD, HBS1L, HCFC1, HCK, HCLS1, HDAC1, HDAC2, HDAC6, HDDC2, HDGF, HDHD2, HDHD5, HEATR1, HEBP2, HERC2, HEXA, HEXB, HGH1, HIBADH, HIBCH, HINT1, HINT2, HLA-A, HLA-C, HLA-E, HM13, HMBS, HMGA1, HMGB1, HMGB2, HMGB3, HMGCL, HMGCS1, HMGN1, HMGN2, HMGN5, HMOX2, HNRNPA0, HNRNPA1, HNRNPA2B1, HNRNPA3, HNRNPAB, HNRNPC, HNRNPD, HNRNPDL, HNRNPF, HNRNPH1, HNRNPH2, HNRNPH3, HNRNPK, HNRNPL, HNRNPLL, HNRNPM, HNRNPR, HNRNPU, HNRNPUL1, HNRNPUL2, HOMER3, HP1BP3, HPCAL1, HPRT1, HSBP1, HSD17B10, HSD17B12, HSD17B4, HSDL2, HSF1, HSP90AA1, HSP90AB1, HSP90B1, HSPA1B, HSPA4, HSPA4L, HSPA5, HSPA8, HSPA9, HSPB1, HSPD1, HSPE1, HSPH1, HTATSF1, HUWE1, HYI, HYOU1, HYPK, IAH1, IARS1, IARS2, IDE, IDH1, IDH2, IDH3A, IDH3B, IDH3G, IDI1, IER3IP1, IFI35, IFT25, IGBP1, IGF2BP2, IGF2R, IKBKB, IKBKG, IKZF1, ILF2, ILF3, ILK, IMMT, IMPA1, IMPDH1, IMPDH2, INF2, INPP5D, INPPL1, INTS3, IPO4, IPO5, IPO7, IPO9, IQGAP1, IQGAP2, IQGAP3, IRAG2, IRF2BP2, IRF3, IRF5, IRF8, ISG15, ISOC1, ISOC2, IST1, ITGA5, ITGAL, ITGB1, ITPR1, IVD, JAGN1, JARID2, KARS1, KBTBD11, KCMF1, KCNAB2, KDM1A, KDM3B, KHDRBS1, KHSRP, KIAA1143, KIF11, KIF15, KIF22, KIF2C, KIF5B, KIF5C, KIFC1, KLC1, KPNA1, KPNA2, KPNA3, KPNA4, KPNA6, KPNB1, KRAS, KRR1, KTN1, KYAT3, KYNU, LACTB2, LAIR1, LAMP1, LAMP2, LAMTOR1, LAMTOR2, LAMTOR5, LANCL1, LANCL2, LAP3, LARP1, LARP4B, LARP7, LARS1, LAS1L, LASP1, LAT2, LBR, LCP1, LCP2, LDHA, LDHB, LEMD2, LEO1, LETM1, LGALS1, LGALS3, LGALS9, LIG1, LMAN1, LMAN2, LMNA, LMNB1, LMNB2, LNPEP, LONP1, LPCAT1, LPCAT2, LRCH4, LRPPRC, LRRC40, LRRC47, LRRC57, LRRC59, LRRC8C, LRRC8D, LRRFIP1, LRRFIP2, LSM1, LSM14A, LSM2, LSM3, LSM4, LSM6, LSM7, LSM8, LSS, LTA4H, LTC4S, LUC7L2, LUC7L3, LYAR, LYN, LYPLA1, LYPLA2, LYPLAL1, LYZ, M6PR, MACF1, MACROH2A1, MACROH2A2, MAD1L1, MAD2L1, MAGEB2, MAGOH, MAN2B1, MANF, MAP1S, MAP2K1, MAP2K2, MAP2K3, MAP4, MAPK1, MAPK14, MAPRE1, MARCKS, MARS1, MAST2, MAT2A, MAT2B, MATR3, MBD1, MBD3, MBNL1, MCCC1, MCCC2, MCM2, MCM3, MCM4, MCM5, MCM6, MCM7, MCTS1, MDH1, MDH2, ME2, MEF2D, MEMO1, METAP1, METAP2, MGST3, MICAL1, MIF, MIX23, MKI67, MLEC, MMAB, MMS19, MMUT, MOB1B, MOGS, MORF4L1, MPI, MPST, MRC2, MRE11, MRI1, MRPL1, MRPL11, MRPL12, MRPL17, MRPL18, MRPL19, MRPL20, MRPL21, MRPL30, MRPL37, MRPL4, MRPL44, MRPL46, MRPL49, MRPL9, MRPS18A, MRPS27, MRPS5, MRPS9, MRTO4, MSH2, MSH6, MSN, MSRA, MT-CO2, MT-ND4, MT-ND5, MTA1, MTA2, MTCH1, MTCH2, MTCL2, MTDH, MTFR1L, MTHFD1, MTHFD1L, MTHFD2, MTMR14, MTPN, MTREX, MTX1, MTX2, MVP, MYADM, MYBBP1A, MYDGF, MYH14, MYH9, MYL12B, MYL6, MYO18A, MYO1C, MYO1F, MYO1G, MYO6, NAA10, NAA15, NAA50, NACA, NADK2, NAE1, NAGA, NAGK, NAMPT, NANS, NAP1L1, NAP1L4, NAPA, NAPRT, NARS1, NASP, NAT10, NAXE, NCAM1, NCAM2, NCAPD2, NCAPG, NCAPG2, NCAPH, NCBP1, NCF4, NCKAP1L, NCLN, NCSTN, NDRG1, NDUFA10, NDUFA13, NDUFA2, NDUFA5, NDUFA8, NDUFA9, NDUFAB1, NDUFB10, NDUFB11, NDUFB5, NDUFB6, NDUFB7, NDUFB8, NDUFS1, NDUFS2, NDUFS3, NDUFS5, NDUFS6, NDUFS7, NDUFS8, NDUFV1, NDUFV2, NEDD8, NEK7, NEK9, NELFA, NELFB, NELFCD, NELFE, NEMF, NENF, NFKB1, NHLRC2, NHP2, NIBAN1, NIFK, NIPBL, NIPSNAP1, NIPSNAP2, NIPSNAP3A, NIT1, NIT2, NKRF, NLN, NME1, NME2, NME3, NMI, NMT1, NNT, NOB1, NOLC1, NOMO2, NONO, NOP56, NOP58, NPC2, NPEPPS, NPM1, NRAS, NRDC, NSDHL, NSF, NSUN2, NT5C2, NT5DC1, NUBP2, NUCB2, NUCKS1, NUCLEOLIN, NUDC, NUDCD1, NUDCD2, NUDT2, NUDT21, NUDT3, NUDT5, NUMA1, NUP107, NUP133, NUP155, NUP160, NUP205, NUP210, NUP43, NUP50, NUP58, NUP62, NUP85, NUP93, NUP98, NUSAP1, NUTF2, NXN, OCIAD1, OGDH, OGFR, OLA1, OPA1, OPLAH, OSBP, OSBPL5, OSBPL8, OSTC, OSTF1, OTUB1, OTULIN, OTULINL, OXCT1, OXSR1, P3H1, P4HA1, P4HB, PA2G4, PABPC1, PABPC4, PABPN1, PACSIN2, PAF1, PAFAH1B1, PAFAH1B2, PAFAH1B3, PAICS, PAIP1, PAK2, PAPOLA, PARK7, PARP1, PARVG, PAXX, PBDC1, PBK, PBXIP1, PCBP1, PCBP2, PCK2, PCMT1, PCNA, PCNP, PCYOX1, PCYT1A, PCYT2, PDAP1, PDCD10, PDCD4, PDCD5, PDCD6, PDCD6IP, PDE12, PDE4DIP, PDHA1, PDHB, PDHX, PDIA3, PDIA4, PDIA6, PDLIM1, PDLIM7, PDS5A, PDS5B, PDXDC1, PDXK, PEA15, PEBP1, PECAM1, PELP1, PEPD, PES1, PEX11B, PFAS, PFDN1, PFDN2, PFDN5, PFDN6, PFKL, PFKM, PFKP, PFN1, PGAM1, PGAM5, PGD, PGK1, PGLS, PGM1, PGM2, PGM3, PGP, PGRMC1, PGRMC2, PHB1, PHB2, PHF5A, PHGDH, PHPT1, PICALM, PIH1D1, PIK3AP1, PIK3CD, PIK3CG, PIK3R1, PIK3R4, PIN1, PIP4K2A, PITPNA, PITPNB, PITRM1, PKM, PKN1, PLAA, PLCB3, PLCG2, PLD3, PLD4, PLEC, PLEK, PLIN3, PLOD1, PLOD3, PLPBP, PLRG1, PMPCA, PMPCB, PMVK, PNN, PNP, PNPO, PNPT1, POGZ, POLD1, POLD2, POLDIP3, POLE3, POLR2A, POLR2B, POLR2C, POLR2E, POLR2H, POP1, PPA1, PPA2, PPCS, PPIA, PPIB, PPID, PPIE, PPIH, PPIL1, PPM1G, PPP1CA, PPP1CB, PPP1CC, PPP1R10, PPP1R12A, PPP1R3G, PPP1R7, PPP2CA, PPP2R1A, PPP2R2A, PPP2R5D, PPP3CA, PPP3R1, PPP4C, PPP4R2, PPP5C, PPP6C, PPP6R1, PPP6R3, PPT1, PRCC, PRCP, PRDX1, PRDX2, PRDX3, PRDX4, PRDX5, PRDX6, PREB, PREP, PRKAA1, PRKACA, PRKACB, PRKAR1A, PRKAR2A, PRKCA, PRKCD, PRKCSH, PRKDC, PRMT1, PRMT5, PRP4K, PRPF19, PRPF3, PRPF31, PRPF4, PRPF40A, PRPF6, PRPF8, PRPS1L1, PRPS2, PRPSAP2, PRRC1, PRRC2A, PRRC2C, PRTN3, PSAP, PSAT1, PSIP1, PSMA1, PSMA2, PSMA3, PSMA4, PSMA5, PSMA6, PSMA7, PSMB1, PSMB10, PSMB2, PSMB3, PSMB4, PSMB5, PSMB6, PSMB7, PSMB8, PSMB9, PSMC1, PSMC2, PSMC3, PSMC4, PSMC5, PSMC6, PSMD1, PSMD10, PSMD11, PSMD12, PSMD13, PSMD14, PSMD2, PSMD3, PSMD4, PSMD6, PSMD7, PSMD8, PSMD9, PSME1, PSME2, PSME3, PSPC1, PSPH, PTBP1, PTBP3, PTCD3, PTDSS1, PTER, PTGES2, PTGES3, PTGR1, PTK2B, PTMA, PTMS, PTPA, PTPN1, PTPN23, PTPN6, PTPRC, PTPRF, PTRH2, PTRHD1, PUF60, PUM1, PURA, PURB, PUS1, PWP2, PXK, PYCARD, PYCR1, PYCR2, PYGB, PYGL, PYGM, PYM1, QARS1, QKI, QPRT, RAB10, RAB11B, RAB13, RAB14, RAB18, RAB1A, RAB1B, RAB21, RAB27A, RAB2A, RAB32, RAB35, RAB3GAP1, RAB3GAP2, RAB44, RAB4A, RAB5A, RAB5B, RAB5C, RAB6A, RAB7A, RAB8A, RAB8B, RABGAP1L, RABL6, RAC1, RAC2, RACK1, RAD21, RAD23A, RAD23B, RAD50, RAE1, RALB, RALY, RAN, RANBP1, RANBP2, RANBP9, RANGAP1, RAP1A, RAP1B, RAP1GDS1, RAP2C, RARS1, RASGRP2, RAVER1, RBBP4, RBBP7, RBM12, RBM14, RBM15, RBM17, RBM25, RBM3, RBM39, RBM8A, RBMX, RCC1, RCC2, RCN1, RCOR1, RCOR3, RCSD1, RDX, RECQL, REEP5, REPS1, RER1, RFC2, RFC3, RFC4, RFC5, RFT1, RGS10, RHOA, RHOG, RHOT2, RIDA, RIF1, RIMOC1, RING1, RLF, RMND5A, RNASE2, RNASEH2A, RNASEH2C, RNASET2, RNF126, RNH1, RNPEP, RNPS1, RO60, RP2, RPA1, RPA2, RPA3, RPAP3, RPE, RPF2, RPL10, RPL10A, RPL11, RPL12, RPL13, RPL13A, RPL14, RPL15, RPL17, RPL18, RPL18A, RPL19, RPL21, RPL22, RPL23, RPL23A, RPL24, RPL26, RPL27, RPL27A, RPL28, RPL29, RPL3, RPL30, RPL31, RPL32, RPL34, RPL35, RPL35A, RPL36, RPL36AL, RPL38, RPL4, RPL5, RPL6, RPL7, RPL7A, RPL8, RPLP0, RPLP1, RPLP2, RPN1, RPN2, RPRD1B, RPS10, RPS11, RPS12, RPS13, RPS14, RPS15, RPS15A, RPS16, RPS17, RPS18, RPS19, RPS2, RPS20, RPS21, RPS23, RPS24, RPS25, RPS26, RPS27, RPS27A, RPS27L, RPS28, RPS29, RPS3, RPS3A, RPS4X, RPS4Y1, RPS5, RPS6, RPS6KA1, RPS7, RPS8, RPS9, RPSA, RPTOR, RRBP1, RREB1, RRM1, RRM2, RRP1, RRP12, RRS1, RSL1D1, RSU1, RTCA, RTCB, RTN3, RTN4, RTRAF, RUFY1, RUVBL1, RUVBL2, RWDD1, S100A11, S100A4, S100A6, S100A8, S100A9, SACM1L, SAE1, SAFB, SAMHD1, SAMM50, SAP18, SAR1A, SAR1B, SARNP, SARS1, SARS2, SART3, SATB1, SBDS, SCAF11, SCAF4, SCAMP2, SCAMP3, SCARB2, SCCPDH, SCFD1, SCP2, SCPEP1, SCRIB, SDCBP, SDHA, SDHB, SDHC, SDSL, SEC11A, SEC13, SEC16A, SEC22B, SEC23A, SEC23B, SEC23IP, SEC24C, SEC31A, SEC61A1, SEC61B, SEC61G, SEC63, SEH1L, SELENOH, SEPHS1, SEPTIN11, SEPTIN2, SEPTIN6, SEPTIN7, SEPTIN9, SERBP1, SERPINB1, SERPINB6, SERPINB8, SERPINH1, SET, SETD3, SF1, SF3A1, SF3A2, SF3A3, SF3B1, SF3B2, SF3B3, SF3B6, SFPQ, SFXN1, SFXN3, SGTA, SH3BGRL, SH3BGRL3, SH3BP1, SH3GL1, SH3GLB1, SHC1, SHMT1, SHMT2, SIGMAR1, SIN3A, SIPA1, SKIC8, SKP1, SLC16A1, SLC16A3, SLC1A4, SLC1A5, SLC25A1, SLC25A10, SLC25A11, SLC25A24, SLC25A3, SLC25A4, SLC25A5, SLC25A6, SLC27A3, SLC29A1, SLC2A1, SLC2A5, SLC30A7, SLC35B2, SLC38A10, SLC38A2, SLC3A2, SLC44A1, SLC75A1, SLC7A5, SLIRP, SLTM, SMAD9, SMARCA2, SMARCA4, SMARCA5, SMARCB1, SMARCC1, SMARCC2, SMARCD2, SMARCE1, SMC1A, SMC2, SMC3, SMC4, SNAP23, SND1, SNRNP200, SNRNP40, SNRNP70, SNRPA, SNRPA1, SNRPB, SNRPB2, SNRPC, SNRPD1, SNRPD2, SNRPD3, SNRPE, SNRPF, SNU13, SNW1, SNX1, SNX12, SNX2, SNX3, SNX5, SNX6, SNX9, SOD1, SOD2, SON, SORD, SP140L, SPAG9, SPCS2, SPCS3, SPG21, SPN, SPR, SPTAN1, SPTBN1, SPTBN4, SQOR, SRGN, SRM, SRP14, SRP19, SRP54, SRP68, SRP72, SRP9, SRPK1, SRPRA, SRPRB, SRRM1, SRRM2, SRRT, SRSF1, SRSF10, SRSF11, SRSF2, SRSF3, SRSF5, SRSF6, SRSF7, SRSF9, SSB, SSBP1, SSH3, SSR1, SSR4, SSRP1, ST13, STAG1, STAG2, STAT1, STAT2, STAT3, STAU2, STIM1, STING1, STIP1, STK10, STK26, STK4, STMN1, STOM, STOML2, STRAP, STT3A, STUB1, STX12, STX4, STXBP2, STXBP3, SUB1, SUCLA2, SUCLG1, SUCLG2, SUGP2, SUGT1, SULT1A1, SUMF2, SUMO2, SUMO3, SUMO4, SUN2, SUPT16H, SUPT5H, SUPT6H, SURF4, SWAP70, SYK, SYMPK, SYNCRIP, SYNGR2, SYPL1, TACC3, TAF15, TAGLN2, TALDO1, TAOK3, TAP1, TAP2, TAPBP, TARBP1, TARDBP, TARS1, TBC1D10B, TBC1D5, TBCA, TBCE, TBL1XR1, TBL3, TCEA1, TCEAL3, TCERG1, TCF25, TCIRG1, TCOF1, TCP1, TDRD7, TECR, TERF2IP, TES, TEX10, TFAM, TFCP2, TFG, TFRC, TGOLN2, THOC2, THOP1, THRAP3, THUMPD1, THYN1, TIAL1, TIMCC, TIMM13, TIMM44, TIMM50, TIMM9, TIMP3, TIPE2, TIPRL, TK1, TKT, TLN1, TLN2, TM9SF2, TMCO1, TMED10, TMED2, TMED4, TMED5, TMED7, TMED9, TMEM109, TMEM192, TMEM33, TMEM43, TMEM97, TMOD3, TMPO, TMSB10, TMSB4X, TMX1, TMX3, TNPO1, TNPO3, TNS3, TOLLIP, TOM1, TOMM22, TOMM34, TOMM40, TOMM70, TOP1, TOP2A, TOP2B, TOR1AIP1, TOR1AIP2, TPD52, TPD52L2, TPI1, TPM3, TPM4, TPP1, TPP2, TPR, TPRKB, TPT1, TPX2, TRA2A, TRA2B, TRAP1, TRIM25, TRIM28, TRIM56, TRIP13, TRMT1, TRMT10C, TRMT112, TRPV2, TSLIG3B, TSN, TSNAX, TSPO, TSR1, TST, TTC1, TTLL12, TTN, TUBA1C, TUBA4A, TUBA8, TUBB, TUBB4B, TUBB6, TUBG1, TUBGCP2, TUFM, TWF2, TXLNA, TXN, TXN2, TXNDC12, TXNDC17, TXNDC5, TXNIP, TXNL1, TXNRD1, TXNRD2, TYMP, TYMS, U2AF1, U2AF2, U2SURP, UBA1, UBA2, UBA3, UBA6, UBA7, UBAP2, UBAP2L, UBE2D3, UBE2E2, UBE2I, UBE2K, UBE2L3, UBE2M, UBE2N, UBE2V1, UBE2V2, UBLCP1, UBQLN1, UBQLN2, UBR4, UBTF, UBXN1, UBXN4, UBXN7, UCHL3, UCHL5, UFC1, UFD1, UFL1, UFM1, UGGT1, UGP2, UHRF1, UHRF2, UMPS, UNC45A, UPF1, UQCC1, UQCR10, UQCRB, UQCRC1, UQCRC2, UQCRFS1, UQCRH, UQCRQ, UROD, USO1, USP11, USP14, USP15, USP36, USP39, USP47, USP5, USP7, USP9X, UTP4, UTRN, VAMP8, VAPA, VAPB, VARS1, VASP, VAT1, VAV1, VAV2, VBP1, VCL, VCP, VCPIP1, VDAC1, VDAC2, VDAC3, VIM, VMA21, VPS18, VPS25, VPS26A, VPS26B, VPS28, VPS29, VPS33B, VPS35, VPS36, VPS4A, VPS4B, VRK1, VTA1, WARS1, WAS, WASF2, WASHC2A, WASHC4, WASHC5, WDFY1, WDR1, WDR12, WDR18, WDR26, WDR3, WDR33, WDR36, WDR5, WDR70, WDR76, WDR77, WDR81, WTAP, XAB2, XPNPEP1, XPO1, XPO5, XPO7, XPOT, XRCC5, XRCC6, XRN2, XTBD1, YARS1, YBX1, YKT6, YLPM1, YWHAB, YWHAE, YWHAG, YWHAH, YWHAQ, YWHAZ, ZC3H11A, ZC3H4, ZC3HAV1, ZFR, ZMPSTE24, ZMYM3, ZNF207, ZNF326, ZNF598, ZRANB2, ZYX

Column: 41375_2025_2671_MOESM2_ESM.xlsx-Table_S3-Unnamed_3
Genes (260): ABCF2, ABHD16A, ABRACL, ACAT2, ACOT1, ADSS2, AHCYL1, AIF1, AKR1B1, ALOX5AP, ANPEP, ANXA2, ANXA4, ANXA6, APEX1, APOBR, ARHGAP17, ARHGDIB, ARHGEF11, ARID3A, ARPC4, ATAD3A, ATP2A3, ATP5F1D, ATP5ME, ATP5MG, ATP5PO, ATP6V1E2, AZU1, BCAT1, BLMH, BLVRB, BRD2, BROX, BST1, BYSL, CA2, CALR, CAPN2, CAPNS1, CARHSP1, CAT, CBS, CD63, CD82, CDC42, CDV3, CHI3L1, CIRBP, CKAP4, CLPP, CMAS, CORO1A, COTL1, COX4I1, COX5B, COX6B1, COX7C, CREG1, CS, CSTF2T, CTSD, CTSG, CWC27, DBI, DCXR, DDT, DDX21, DDX3Y, DDX42, DIABLO, DIAPH1, DLST, DNAJB1, DPYSL2, DSTN, EEF1A2, EIF2AK2, EIF2B3, EIF4A2, EML2, EVL, FAHD2B, FAM107B, FAM114A2, FAR2, FBP1, FMNL1, GALK1, GDI1, GGH, GK, GLB1, GLO1, GLUD1, GMFB, GMIP, GOLPH3, GOT2, GPATCH8, GRN, GSDMD, GSTM3, GTF2E1, GUK1, GUSB, H1-0, H1-10, HBD, HDAC6, HIBADH, HINT1, HMBS, HNRNPAB, HNRNPDL, HNRNPLL, HSBP1, HSDL2, HSPA4L, HUWE1, IKZF1, IQGAP2, IRF3, ISG15, ISOC1, ITGAL, IVD, KYAT3, LAMP2, LASP1, LCP1, LDHB, LETM1, LGALS1, LGALS3, LIG1, LMNA, LPCAT1, LRRC8C, LRRFIP1, LSM8, LYZ, MACROH2A1, MAPK14, MARCKS, MBD3, MGST3, MIF, MPI, MRC2, MRE11, MRPS5, MT-CO2, MYO1G, NCAPD2, NDUFA9, NDUFB7, NDUFB8, NEK9, NFKB1, NPC2, NUCKS1, OSTF1, P4HA1, PARP1, PCK2, PDCD6, PDLIM1, PDLIM7, PECAM1, PFKM, PGD, PKM, PKN1, PLD4, PLEK, PLOD3, PMPCB, PNP, POLE3, PPCS, PPP1R10, PPT1, PRCC, PRDX1, PRTN3, PSMB5, PTDSS1, PTGR1, RAB27A, RAB32, RAB44, RAB4A, RAD50, RCSD1, RHOG, RMND5A, RNASET2, RPS4Y1, S100A8, S100A9, SCAF11, SCPEP1, SDHC, SEC11A, SEC16A, SEPTIN6, SERBP1, SERPINB1, SERPINH1, SFXN3, SH3BGRL3, SLC25A24, SLC25A4, SLC25A6, SLC29A1, SLC44A1, SMARCE1, SNX1, SOD2, SORD, SPTAN1, SPTBN4, SRM, SRP14, STAG1, STAT3, STIM1, STOML2, SUB1, SUCLA2, SUCLG2, SWAP70, SYK, TCEAL3, TES, TFAM, TIMP3, TMSB4X, TNS3, TPD52, TUFM, TWF2, TXN, TXNIP, TXNRD2, UBXN7, UQCRB, UQCRC1, UQCRC2, UQCRFS1, UQCRQ, VASP, VAT1, VIM, VPS25, WDR26, ZMYM3, ZRANB2, ZYX
